Paper: PMC6122702 (part 2 of 2)
Source: Rummagene, which extracts columns of genes from supplementary tables. Genes are given as human symbols even where the study used another organism, and not in the table's order.

Column: 13046_2018_872_MOESM5_ESM.xlsx-Overall_P_0_05-Unnamed_6
Genes (1543): A1CF, A2M, AASS, ABAT, ABCA1, ABCA6, ABCA8, ABCB4, ABCD3, ABHD2, ABHD5, ABHD6, ABI3BP, ABLIM3, ABR, ACAA1, ACACB, ACAD8, ACADL, ACADM, ACADS, ACADSB, ACADVL, ACAT1, ACBD4, ACOX1, ACOX2, ACOX3, ACSL1, ACSM3, ACSM5, ADAM12, ADAMTS1, ADAMTS13, ADAMTS8, ADAMTSL2, ADAMTSL3, ADCY1, ADCYAP1, ADCYAP1R1, ADH6, ADI1, ADIPOQ, ADIPOR2, ADK, ADRA1A, ADRB1, ADRB2, AGL, AGPAT2, AGTR1, AGXT, AHI1, AHNAK, AHSG, AIFM1, AJAP1, AK2, AKAP13, AKAP7, AKAP9, AKIRIN1, AKR1C4, AKR1D1, AKTIP, ALAS1, ALAS2, ALB, ALDH1A3, ALDH1B1, ALDH8A1, ALDH9A1, ALDOB, ALG13, ALLC, ALPL, AMBP, AMFR, AMHR2, AMOTL2, AMT, ANGPTL3, ANK1, ANK2, ANK3, ANKFY1, ANKRD12, ANKRD53, ANKRD55, ANO1, ANO3, ANPEP, ANTXR1, ANXA10, AOAH, AOPEP, AOX1, AP1G1, APBA1, APBB2, APC2, APCS, APLNR, APOA1, APOB, APOBEC3C, APOC2, APOC3, APOF, APOL1, APOL6, APOM, AQP3, AR, ARAF, ARAP2, ARC, ARG1, ARHGAP10, ARHGAP24, ARHGAP25, ARHGAP29, ARHGEF10, ARHGEF12, ARID4A, ARL6IP1, ARMC6, ARMCX3, ARSD, ARSF, ARSL, ART4, ASB13, ASGR1, ASGR2, ASMTL, ASPA, ASS1, ATG2A, ATM, ATMIN, ATP13A3, ATP8B3, ATP8B4, ATRNL1, ATXN7L1, AURKC, AUTS2, AVPI1, AVPR1A, AXL, AZGP1, AZU1, B2M, B3GAT1, B4GALT1, BAAT, BACE1, BACH2, BAIAP2, BASP1, BAZ2B, BBOX1, BCHE, BCKDHA, BCKDHB, BCL11B, BDH1, BHLHE40, BHMT, BHMT2, BLNK, BMERB1, BMP10, BMP2K, BMP5, BMP6, BNC1, BTD, BTK, C11orf24, C11orf71, C1QA, C1QB, C1QTNF1, C1R, C1RL, C1S, C1orf50, C21orf91, C4BPA, C4BPB, C5, C5AR1, C6, C7, C8A, C8B, C8G, C9, CA11, CA2, CACNA2D1, CACNG3, CALD1, CAMK2B, CAMK2D, CAMK4, CAMP, CAMTA2, CASP4, CAT, CAV2, CAVIN2, CBFA2T3, CBR4, CBS, CCDC198, CCDC25, CCDC68, CCDC69, CCDC88C, CCL2, CCL22, CCL23, CCN1, CCN4, CCNL1, CCNT2, CCPG1, CCR1, CCR2, CCR7, CD14, CD160, CD163, CD1C, CD1D, CD226, CD244, CD300A, CD33, CD4, CD48, CD5L, CD69, CD81, CD84, CDA, CDADC1, CDC37L1, CDC42EP2, CDC50B, CDH1, CDH19, CDH4, CDH6, CDHR2, CDK9, CDKN1A, CDKN2AIP, CDO1, CEACAM3, CEACAM8, CEBPD, CETP, CFAP410, CFB, CFD, CFH, CFHR2, CFI, CFLAR, CFP, CHD9, CHI3L1, CHIC2, CHRD, CHRDL1, CHRM2, CHRNE, CHST3, CHST4, CHST7, CISH, CITED2, CLC, CLDN9, CLEC10A, CLEC1A, CLEC1B, CLEC4A, CLINT1, CLK1, CLN8, CLSTN2, CLU, CMA1, CMPK1, CMTM6, CNBP, CNDP2, CNGA1, COBLL1, COL18A1, COLEC10, COLEC11, COPZ2, COQ6, COQ9, COX4I1, COX6A2, COX7A1, CP, CPB2, CPEB3, CPN1, CPN2, CPS1, CPT2, CR1, CRADD, CRBN, CREBL2, CREM, CRHBP, CRISPLD2, CRK, CRP, CRTAC1, CRYAA, CRYGC, CRYL1, CRYM, CSAD, CSF3R, CTBS, CTF1, CTH, CTNNA3, CTSO, CUX2, CWH43, CXCL12, CXCL14, CXCL2, CYB5A, CYBB, CYFIP2, CYLD, CYP1A2, CYP26A1, CYP27A1, CYP2C9, CYP2E1, CYP2J2, CYP2U1, CYP39A1, CYP3A4, CYP3A43, CYP3A5, CYP4A11, CYP4F12, CYP4F2, CYP7B1, DAAM1, DAB1, DACH1, DAO, DAPK1, DBH, DBT, DCAF11, DCHS1, DCN, DCXR, DDAH1, DDB2, DDX3Y, DECR1, DEFB1, DERA, DHODH, DHRS1, DHRS12, DIAPH2, DICER1, DIO1, DIRAS3, DIXDC1, DLC1, DLG4, DLGAP1, DMD, DNAJA3, DNAJC12, DNAJC15, DNAJC22, DNALI1, DNASE1L3, DNMBP, DOCK2, DOCK5, DOK2, DPEP2, DPF3, DPT, DPYD, DPYS, DSCAM, DSE, DST, DUSP1, DUSP10, DUSP2, DUSP5, DUSP6, EBI3, ECE1, ECH1, ECHDC1, ECHDC2, ECHDC3, ECM1, ECM2, EDEM1, EDNRB, EFCAB6, EFNA2, EFNB3, EFS, EGFR, EGR1, EGR2, EHBP1, EHD3, EHHADH, EI24, EIF5, ELAVL4, ELF2, ELOA, ELOVL6, EMILIN1, EMP1, ENG, ENO3, ENOSF1, ENPEP, ENPP1, ENTPD5, ENTREP1, EPB41L4A, EPB41L4B, EPB41L5, EPCIP, EPHA2, EPHX2, EPO, EPOR, ERG, ERLIN1, ERN1, ERN2, ESD, ESR1, ETFA, ETFDH, ETS1, ETS2, EVI2B, EVL, EXPH5, EXT1, EYA2, F11, F12, F13B, F2, F8, F9, FAAH, FABP1, FAH, FAM107A, FAM13A, FAM149A, FANCC, FARP2, FAS, FAT4, FBLN1, FBN2, FBP1, FBXO21, FBXW7, FCER2, FCGR3B, FCGRT, FCHO1, FCHSD2, FCN1, FCN3, FERMT2, FES, FETUB, FEZ1, FGA, FGB, FGD2, FGF1, FGF23, FGFR1, FGG, FGL2, FGR, FHL1, FHL2, FILIP1L, FLI1, FLT3LG, FMO2, FMO3, FMO4, FNDC3A, FNDC4, FOLR2, FOS, FOSB, FOSL2, FOXF1, FOXO1, FPR2, FRMD4B, FTCD, FUCA1, FURIN, FXN, FXR2, FXYD1, FXYD6, FYN, G6PC1, GAB1, GABARAPL1, GABBR1, GABRB3, GABRR2, GADD45A, GADD45B, GADD45G, GALNT2, GALNT3, GAMT, GAS1, GAS2, GATA2, GATA6, GATD3, GATM, GBA3, GC, GCAT, GCDH, GCGR, GCH1, GCHFR, GCKR, GCLC, GDF5, GFAP, GFOD1, GFOD2, GFRA1, GFRA2, GGCX, GGT5, GHITM, GHR, GHSR, GIMAP6, GIPC2, GIT2, GJA4, GK, GLDC, GLRX, GLS2, GLT8D2, GLUD1, GLYAT, GMFG, GNA14, GNAO1, GNE, GNG12, GNMT, GP1BA, GPD1, GPHN, GPLD1, GPM6A, GPM6B, GPR15, GPR162, GPR17, GPR183, GPR3, GPR65, GPT, GRAMD1C, GRAMD2B, GRAMD4, GRAP, GRB14, GREM2, GRHL2, GRHPR, GRIN1, GRM8, GRPEL1, GRSF1, GSPT2, GSTA1, GSTM5, GTPBP1, GUCA1B, GYG2, GYPB, GYS2, H6PD, HAAO, HABP2, HADH, HADHB, HAGH, HAL, HAMP, HAND2, HAO1, HAO2, HAPSTR1, HBD, HCK, HCLS1, HDAC6, HEBP1, HERC5, HERC6, HEYL, HGD, HGFAC, HIBCH, HIF3A, HIGD1A, HIPK3, HK3, HLA-DOA, HLF, HMBOX1, HMGCL, HMGCS2, HMGN5, HMOX1, HNMT, HOMER2, HOOK1, HOXA1, HOXB2, HOXB3, HOXB5, HPD, HPGD, HPR, HPX, HRG, HS3ST3A1, HSD17B10, HSD17B2, HSD17B6, HSD17B8, HSPB2, HTR7, HUNK, HYAL1, IBTK, ICAM1, ICAM3, ID1, IDH2, IFIT1, IFITM1, IFNAR1, IFNAR2, IFNG, IGF1, IGFALS, IGFBP4, IKZF2, IL10, IL12RB1, IL13RA1, IL13RA2, IL15, IL17RA, IL17RC, IL18, IL18R1, IL18RAP, IL1RAP, IL1RN, IL23A, IL24, IL33R, IL4R, IL5RA, IL6, IL6ST, INA, INHBC, INPP1, INPP4B, INPP5B, INSIG1, INSRR, INTS6, IPCEF1, IQGAP2, IQSEC2, IQSEC3, IRAG2, IRAK3, IRF7, IRF8, IRF9, IRS2, ISOC1, ISOC2, ITGA8, ITGA9, ITGB2, ITGB3, ITGB8, ITIH1, ITIH2, ITIH3, ITIH4, ITPKB, ITPRID2, ITSN1, IVD, JAM2, JMJD1C, JUN, JUNB, JUND, KALRN, KBTBD11, KCNA3, KCNAB1, KCNAB2, KCNC3, KCND3, KCNE4, KCNJ10, KCNJ16, KCNJ4, KCNJ8, KCNMA1, KCNN2, KDM6B, KDSR, KHK, KIAA1217, KIFC3, KIR2DL4, KIRREL1, KLC1, KLF10, KLF11, KLF6, KLF8, KLF9, KLHL2, KLHL36, KLK10, KLK11, KLKB1, KLRB1, KLRD1, KLRF1, KMO, KNG1, KRAS, KRT38, KYNU, LAMA2, LAP3, LARP7, LAT, LAX1, LBP, LCAT, LCK, LCP1, LDB2, LDLR, LECT2, LEPR, LGI1, LGR4, LHPP, LHX2, LIFR, LILRA1, LILRA2, LILRA3, LILRA4, LILRA5, LILRB1, LILRB2, LILRB5, LIMS2, LIN7C, LIPC, LIPG, LMBRD1, LONRF1, LONRF3, LPA, LPAR1, LPIN2, LRAT, LRBA, LRCH1, LRP6, LRRC32, LRRFIP1, LSAMP, LSR, LST1, LTK, LY6D, LY6E, LYRM1, LYVE1, MAF, MAGI1, MAGI2, MAL, MAN1A1, MAN1C1, MAOB, MAP2K1, MAP2K4, MAP2K7, MAP3K5, MAP7, MAPK10, MAPK8, MARCO, MASP1, MASP2, MAT1A, MATK, MBD2, MBL2, MBNL1, MBOAT2, MBP, MCC, MCCC1, MCCC2, MCF2, MCL1, MED31, MEF2A, MEFV, MEGF9, MEP1B, METAP2, MFAP3L, MGAT3, MGLL, MGMT, MGST2, MIA2, MINDY3, MITF, MLF2, MLYCD, MMACHC, MMP2, MMP25, MMP26, MMRN1, MMUT, MOG, MOGAT2, MORN1, MPDU1, MPDZ, MPO, MPP1, MPPED1, MRPL34, MRPL46, MRPS31, MS4A6A, MSRA, MT1E, MT1G, MTHFD1, MTHFD2L, MTMR9, MTRF1L, MTTP, MUSK, MXD1, MXI1, MYCN, MYCT1, MYD88, MYL10, MYL2, MYLK, MYO10, MYO1B, MYO1E, MYO1F, MYO7A, MYO9A, MYOM1, MYOM2, MYOT, MYOZ1, N4BP2L1, N4BP2L2, NAAA, NAB2, NAMPT, NAT2, NCOR1, NDEL1, NDRG2, NDST3, NDUFA5, NDUFAF1, NDUFC1, NF2, NFE2L2, NFIB, NFIL3, NFKBIA, NGFR, NGLY1, NIT2, NKG7, NKX3-1, NLRP1, NME5, NNMT, NNT, NOAZFP, NOTCH1, NPAS1, NPAS3, NPC1L1, NPHP1, NPR1, NPY1R, NR0B2, NR1H4, NR1I2, NR2E3, NR2F2, NR3C2, NR4A1, NR4A2, NR4A3, NRG1, NRIP1, NRP2, NTF3, NTNG1, NTRK1, NTRK2, NTRK3, NUDT9, NUP88, NXF3, NXN, OAT, OBSL1, OGDHL, OLFML3, OMD, OR2H1, OSBP, OSBPL9, OSTF1, OTC, OTUD4, OVOL2, OXT, P2RY1, PADI4, PAFAH1B1, PAIP2B, PAMR1, PAPOLA, PAPSS2, PARVA, PBLD, PCBD1, PCBP3, PCCA, PCCB, PCDH7, PCK1, PCK2, PCM1, PCOLCE, PCSK6, PCTP, PDE10A, PDE11A, PDE2A, PDE3B, PDE4B, PDE4D, PDE6A, PDE6B, PDE7B, PDE8A, PDGFC, PDGFRA, PDK2, PDK4, PDLIM2, PDLIM4, PDLIM5, PDSS2, PDXDC1, PDZRN3, PEBP1, PELI1, PELI2, PEMT, PER2, PEX11A, PEX3, PFKFB1, PGM1, PGM5, PGRMC1, PGRMC2, PHF10, PHF14, PHLDA1, PHYH, PID1, PIGL, PIK3C2G, PIK3R1, PIK3R4, PIK3R5, PINK1, PIPOX, PITPNA, PKIG, PLA2G12A, PLA2G5, PLAAT3, PLAC8, PLAUR, PLCB2, PLCG2, PLD1, PLEK, PLEK2, PLEKHA4, PLG, PLIN1, PLIN2, PLK2, PLK3, PLPBP, PLSCR2, PLSCR4, PNP, PNPLA4, POLR1E, POLR2C, POMC, PON1, POR, POU6F1, PPARA, PPARGC1A, PPBP, PPFIBP1, PPFIBP2, PPIF, PPIG, PPM1A, PPP1R12B, PPP1R15A, PPP1R1A, PPP2R2A, PPP3CA, PPP3CC, PRDM2, PRDM5, PRDX3, PRKAA1, PRKAG2, PRKAR2B, PRKCE, PRKCH, PRNP, PROC, PRODH2, PROS1, PROX1, PRRG4, PRSS22, PRSS8, PSD3, PSORS1C2, PSPC1, PSTPIP1, PTCH1, PTCRA, PTEN, PTGER2, PTGS2, PTMS, PTN, PTP4A1, PTPN13, PTPN3, PTPRB, PTPRCAP, PTPRD, PTPRS, PTPRT, PTS, PUS3, PVALB, PXDN, PXMP2, PYGL, PYGO1, PZP, QDPR, QKI, RAB14, RAB17, RAB20, RAB26, RAB27A, RAB30, RAB33A, RAB33B, RAB3IL1, RABEP1, RAMP3, RANBP6, RAPGEF2, RAPGEF4, RASL11B, RBKS, RBL2, RBM17, RBMS3, RBPMS, RCAN1, RCAN2, RCBTB2, RCHY1, RCL1, RDH16, REC8, REL, REPS1, REPS2, RETREG1, RETSAT, RFX2, RGL1, RGN, RGS11, RGS2, RHOB, RHOD, RIC3, RIF1, RIPK4, RIPOR2, RNASE4, RND1, RND3, RNF125, RNF130, RNF6, RNFT1, RORA, RPP14, RPS27L, RPS6KA6, RRAD, RRBP1, RRN3, RUFY3, RUNDC3B, RUNX1T1, RUNX3, RUSC2, RWDD2B, RXRA, S100A12, S100A8, S1PR1, S1PR4, SAMD4A, SAR1B, SARDH, SASH1, SAT1, SCARF1, SCN7A, SCNN1A, SCP2, SCRG1, SDC3, SDC4, SDHB, SDK2, SDS, SEC24B, SEC24D, SEC62, SEL1L, SELE, SELENOP, SELENOW, SELL, SELP, SEMA4A, SEMA4D, SERINC1, SERP1, SERPINA1, SERPINA10, SERPINA3, SERPINA5, SERPINA6, SERPINA7, SERPINB13, SERPINB8, SERPINC1, SERPIND1, SERPINE1, SERPINF1, SERPINF2, SERPING1, SEZ6L, SF1, SFRP1, SFRP5, SFTPC, SFXN1, SGCA, SH2D3A, SH3BP2, SHB, SHBG, SHFL, SHMT1, SHPK, SIGIRR, SIGLEC9, SIK3, SIRT1, SIRT3, SKAP1, SLA, SLAMF1, SLC10A1, SLC10A2, SLC11A1, SLC13A4, SLC14A1, SLC16A2, SLC16A4, SLC16A5, SLC17A1, SLC17A2, SLC17A3, SLC17A9, SLC18A2, SLC19A3, SLC1A1, SLC1A2, SLC22A1, SLC22A17, SLC22A7, SLC23A2, SLC24A3, SLC25A15, SLC25A20, SLC25A28, SLC25A37, SLC25A38, SLC25A4, SLC27A2, SLC27A5, SLC28A1, SLC28A3, SLC2A10, SLC2A2, SLC2A3, SLC2A9, SLC31A1, SLC31A2, SLC35A3, SLC35D1, SLC38A2, SLC38A4, SLC39A14, SLC46A3, SLC47A1, SLC4A4, SLC5A1, SLC66A2, SLC66A3, SLC6A12, SLC6A13, SLC7A2, SLC7A4, SLCO1B3, SLCO3A1, SLCO4C1, SLIT1, SLPI, SMAD1, SMAD6, SMAD9, SMARCA2, SMPD1, SMPD3, SMPDL3A, SNAI1, SNCA, SNED1, SNRK, SNX9, SOCS2, SOCS3, SOCS6, SORBS1, SORBS2, SORBS3, SORD, SORL1, SOX10, SOX5, SP110, SPAG7, SPART, SPI1, SPINK2, SPP2, SPTBN2, SRD5A1, SRD5A2, SRGN, SRPX, SS18, ST6GAL1, ST8SIA3, STAB1, STAB2, STAP1, STAT3, STAT4, STBD1, STEAP3, STEAP4, STOM, STX11, SULT1E1, SULT2A1, SUN2, SUOX, SVEP1, SYCP1, SYNE1, SYNE2, SYT12, TAT, TBX21, TBXA2R, TBXAS1, TCF21, TCF7L2, TDO2, TECTA, TEK, TENT5A, TENT5C, TERF2IP, TF, TFPI2, TFR2, TGDS, TGFB1I1, TGFB3, TGFBR3, TGM2, THBD, THBS1, THRB, THSD4, TIAM1, TINAGL1, TJP2, TLE2, TLE4, TLR2, TLR3, TLR4, TMBIM6, TMED5, TMEM131L, TMEM176B, TMEM45A, TMEM47, TMEM53, TMEM59L, TMF1, TMOD1, TMPRSS2, TMPRSS6, TMT1A, TNF, TNFRSF10B, TNFRSF10C, TNFRSF10D, TNFRSF1B, TNFSF10, TNFSF14, TNFSF8, TNMD, TNR, TNS1, TOLLIP, TPK1, TPMT, TPP2, TRAM2, TRANK1, TRAPPC10, TRDMT1, TREH, TRERF1, TRIB1, TRIM13, TRIM15, TRIM22, TRIP11, TRPM8, TSC22D2, TSKU, TSPAN12, TSPAN9, TSPYL2, TSPYL5, TST, TTC38, TUBB1, TYROBP, UAP1, UBE2D3, UBE2L6, UBL3, UBXN8, UGP2, ULK2, UMOD, UNC5C, UPB1, UQCRC2, URGCP, USO1, USP12, USP2, USP53, USP9Y, USPL1, UTY, VAMP2, VGLL3, VIPR1, VIPR2, VKORC1, VNN1, VPREB3, VPS13C, VPS13D, VPS37B, VPS53, VRK3, VSIG4, WDR7, WFDC1, WNT11, WNT2, WWC2, XAF1, XDH, YAF2, YTHDC1, ZAP70, ZBED1, ZBTB16, ZBTB43, ZC3H14, ZCCHC14, ZCCHC2, ZCCHC24, ZEB2, ZFAND5, ZFP36, ZFP36L1, ZFPM2, ZFYVE21, ZNF154, ZNF274, ZNF484, ZPBP, ZZEF1

Column: 13046_2018_872_MOESM8_ESM.docx-0-Table_S7_Human_HCC_tissue-derived_metabolic_genes_HMGs_mimicked_by_HLE_or_HUH7_cells_upon_comparison
Caption: With upregulated HMGs, HUH7 cells showed a stronger resemblance to tumours as it expressed 7**8**  Table S7. Human HCC tissue-derived metabolic genes (HMGs) mimicked by HLE or HUH7 cells upon comparison. Contains HMGs whose expression pattern in tumours (high or low expression) is reflected either in HLE (poorly differentiated, in total 227 HMGs) or HUH7 cells (well-differentiated, 140 candidates), when the cells are compared. The included HMGs showed consistent expression pattern in the respective cell lines both in GSE57083 and GSE36133 (CCLE) datasets. Those that also showed similar pattern at the protein level are indicated. (DOCX 25 kb)
Genes (227): A1CF, ABAT, ABCC4, ABCD3, ABHD10, ABHD2, ACAA1, ACAA2, ACADL, ACADSB, ACADVL, ACO1, ACOT7, ACOX1, ACOX2, ACYP1, ADA, ADH1B, ADH6, ADI1, AGL, AGPAT2, AKR1D1, ALDH1B1, ALDH2, ALDH4A1, ALDH6A1, ALDH8A1, ALG6, AQP3, ARG1, ASL, ASS1, ATP1A1, ATP1B3, ATP5MF, ATP5PD, ATP6V0A1, ATP6V1D, BCAT2, BCKDHA, BCKDHB, BDH2, BHMT, BHMT2, BLVRA, BPNT2, CA2, CA5A, CAD, CANT1, CAT, CBS, CDO1, CDS2, COX6B1, COX8A, COXFA4L2, CP, CPOX, CPS1, CPT2, CRAT, CS, CTH, CYC1, CYP1A1, CYP2C9, CYP39A1, CYP4F12, CYP4F2, DBT, DCXR, DDOST, DHODH, DHRS1, DUT, ECHDC3, EHHADH, ELOVL5, ELOVL6, ENO1, ENO3, ENPP1, ENPP4, EPHX2, EXT2, FAHD2A, FN3KRP, FXN, G6PC3, G6PD, GAMT, GATM, GBA3, GCAT, GCDH, GCH1, GCNT3, GLDC, GLS, GLTP, GLUD1, GMPS, GNPDA1, GNS, GOT1, GRHPR, GSTA1, HADH, HAL, HEXB, HGD, HKDC1, HMGCS2, HNMT, HPD, HPGD, HSD17B2, HYAL1, IDUA, IMPDH2, KCNAB1, KCNJ16, KCNJ8, KHK, LCAT, LGSN, LIPC, LIPG, LPIN2, LTA4H, MAN1C1, MBOAT7, ME2, MFSD1, MGST2, MLYCD, MPC1, MTTP, NAT10, NDST1, NDUFA8, NNT, NPC1, NPC1L1, NQO1, NUDT1, NUDT2, OAS3, PAH, PAICS, PAPSS2, PC, PCCA, PCCB, PCK2, PCYOX1, PFKP, PGK1, PGM1, PGS1, PHGDH, PHYH, PIGF, PIGT, PIK3R1, PIPOX, PON1, PON3, PSAT1, PTDSS2, PYGB, QDPR, QPRT, RBKS, RRM1, RRM2, SARDH, SCP2, SLC16A10, SLC17A1, SLC17A2, SLC19A3, SLC1A1, SLC23A2, SLC25A15, SLC25A20, SLC25A3, SLC27A2, SLC29A1, SLC2A2, SLC30A5, SLC31A1, SLC37A4, SLC38A4, SLC39A14, SLC39A6, SLC47A1, SLC4A4, SLC4A7, SLC7A1, SLC7A11, SLC7A2, SLCO1B3, SLCO2B1, SMS, SORD, SPTLC1, ST3GAL6, ST6GAL1, SULT1A1, SULT2A1, TAP1, TDO2, TF, TGDS, THNSL1, TK1, TKFC, TKT, UGP2, UPB1, UQCRB, UQCRH, VDAC1, VDAC3

Column: 13046_2018_872_MOESM8_ESM.docx-1-Upregulated_HMGs_also_high_in_HUH7_cells_gene_and_or_protein
Genes (140): AACS, ABCC5, ABCF1, ABHD4, ACACA, ACADM, ACADVL, ACAT1, ACBD3, ACLY, ACSL3, ACSL4, ACSL5, ADK, ADSL, ADSS2, AGK, AGPS, AKR1B10, ALDH18A1, ALDH7A1, ALDOA, ALG3, AOX1, ASNS, ATIC, ATP1A1, ATP1B1, ATP6V1E1, ATP8B2, B3GALNT1, BCAT1, BCHE, BDH1, BPGM, CA12, CBR4, CDS1, CHKA, CHPF2, CHST4, CKB, COMT, COX5A, CTBS, CYCS, CYP2E1, DBH, DDAH2, DLAT, DOLK, DSE, ENPP2, ETFDH, FASN, FDPS, FLAD1, GAPDH, GFPT1, GFUS, GGPS1, GMDS, GNPAT, GOT2, GPD1L, GPHN, GPI, GPX7, GUK1, HK2, HMGCL, HSD17B6, IDH3B, IDI1, IP6K2, KCNMA1, KCNN2, KDSR, KYNU, LYZ, MDH2, ME1, ME2, MGLL, MME, MMUT, MPC2, MTHFD1, NANS, NNMT, NOX4, NPL, NQO1, NT5DC2, P2RX4, PAPSS1, PCYOX1, PDXK, PEMT, PFAS, PGD, PIGV, PKM, PLA2G4C, PLA2G7, PLCB1, PON2, PRDX1, PSPH, PYCR1, SCD, SDHA, SDHB, SEPHS1, SFXN1, SLC1A3, SLC1A4, SLC25A37, SLC26A6, SLC27A5, SLC29A2, SLC2A6, SLC33A1, SLC38A2, SLC38A6, SLC39A1, SLC7A6, SLC9D1, SLCO2A1, SOD1, SQLE, SRM, STARD7, SUCLG2, SULT1C2, SYNJ2, TXNRD1, UAP1, UGDH, UQCRB

Column: 13046_2018_872_MOESM3_ESM.docx-0-Table_S2_HCC-associated_genes
Caption: Next, we compiled a list of genes (n = 82, Additional file **3**)  Table S2. HCC-associated genes. Contains a set of genes often associated with HCC, including those related to epithelial–mesenchymal transition. (DOCX 19 kb)
Genes (81): APC, ARID1A, ARID1B, ARID2, ATM, ATP7B, AXIN1, BRD7, CCNA1, CCNA2, CCND1, CCNE1, CDH1, CDH2, CDKN2A, CTNNB1, CUL3, DEPDC5, ECM1, ECM2, EGF, FAH, FGF19, FGF4, FRK, G6PC1, GLUL, GNAS, GSK3B, GSTT1, GSTT2, HFE, HMBS, HNF1A, HRAS, IL10, IL1B, IL6ST, IRF2, JAK1, KEAP1, KIF1B, KMT2A, KMT2B, KRAS, LGR5, LTO1, MDM2, MICA, MMP2, MMP9, MPO, NFE2L2, NRAS, PGD, PIK3CA, PNPLA3, PTEN, RB1, RPS6KA3, SERPINA1, SNAI1, SNAI2, SOD2, STAT3, STAT4, TERT, TGFB1, TNF, TNFSF10, TP53, TPTE2, TSC1, TSC2, TWIST1, TWIST2, UBE4B, UROD, VIM, ZEB1, ZEB2
